Source: Rummagene, which extracts columns of genes from supplementary tables. Genes are given as human symbols even where the study used another organism, and not in the table's order.

Genes (7): ALKBH5 FTO GAPDH METTL14 RBM15 VIRMA WTAP
Column: CTM2-13-e1318-s002.docx-1-Gene
Caption: and animal experiments are described in Supporting Information. The primers are shown in Table **S2 and S3**  Supporting Information  Click here for additional data file

Paper: PMC10307995
